Source: Rummagene, which extracts columns of genes from supplementary tables. Genes are given as human symbols even where the study used another organism, and not in the table's order.

Genes (43): BLTP3A, BLTP3B, UBE2M, UBE2N, UBE2O, UBE2V1, UBE2V2, UBE3A, UBE4A, UBL4A, UBL5, UBR4, UBXN6, UCHL1, UFC1, UFD1, UFL1, UFM1, UGGT1, UGP2, ULK3, UMPS, UNC13A, UNC13C, UNC45A, UNC5C, UPF1, UQCC1, UQCRB, UQCRC1, UQCRC2, URI1, USE1, USO1, USP10, USP14, USP15, USP24, USP28, USP47, USP5, USP7, USP9X
Column: 12311_2025_1880_MOESM1_ESM.pdf-201-Gene_name

Genes (42): UTP20, UTRN, VAC14, VAMP7, VAPA, VAPB, VARS1, VARS2, VAT1, VAT1L, VBP1, VCAN, VCP, VCPIP1, VDAC1, VDAC2, VDAC3, VIM, VPS13A, VPS13C, VPS13D, VPS25, VPS29, VPS33A, VPS35, VPS36, VPS39, VPS41, VPS45, VPS4B, VPS50, VPS51, VPS53, VPS8, VSNL1, VTA1, VWA5A, VWA8, WARS2, WASF3, WASHC3, WASHC4
Column: 12311_2025_1880_MOESM1_ESM.pdf-202-Gene_name

Genes (44): DNAAF10, PTGR3, WASHC5, WASL, WDFY3, WDR1, WDR11, WDR13, WDR17, WDR37, WDR4, WDR45, WDR45B, WDR47, WDR7, WDR91, WDTC1, WIPF2, WIPI2, WNK2, XKR7, XPNPEP1, XPO1, XPO5, XPO7, XRCC4, XRCC6, YARS1, YARS2, YES1, YKT6, YWHAB, YWHAE, YWHAG, YWHAH, YWHAQ, YWHAZ, ZC2HC1A, ZC3H15, ZC3HAV1, ZG16B, ZMIZ2, ZNF516, ZPR1
Column: 12311_2025_1880_MOESM1_ESM.pdf-203-Gene_name

Genes (40): A1BG, A2M, A2ML1, AAK1, AARS1, AARSD1, ABAT, ABCB7, ABCC4, ABCD2, ABCD3, ABCF1, ABCF3, ABHD10, ABHD11, ABI1, ABI2, ABL2, ABLIM1, ABR, ACAA1, ACAA2, ACAD8, ACAD9, ACADSB, ACADVL, ACAP2, ACAT1, ACIN1, ACLY, ACO1, ACO2, ACOT1, ACOT13, ACOT7, ACOT9, ACOX1, ACSBG1, ACTB, ACTBL2
Column: 12311_2025_1880_MOESM1_ESM.pdf-205-Gene_name

Genes (44): ACTG1, ACTG2, ACTN4, ACTR10, ACTR1A, ACTR2, ACTR3, ACTR3B, ADAM10, ADAM11, ADAM22, ADAM23, ADAP1, ADAR, ADARB1, ADD1, ADD2, ADD3, ADGRG1, ADGRL3, ADNP2, ADO, ADPRS, AFDN, AGAP2, AGAP3, AGFG1, AGK, AGL, AGO1, AGPAT3, AGPAT4, AGPS, AHCTF1, AHCY, AHCYL1, AHNAK, AHNAK2, AHSA1, AIFM1, AIFM3, AIMP1, AIMP2, AIP
Column: 12311_2025_1880_MOESM1_ESM.pdf-206-Gene_name

Genes (44): AK1, AK3, AK4, AK5, AKAP12, AKAP6, AKR1A1, AKR1B1, AKR1C1, AKT1, ALAD, ALDH1A1, ALDH1L1, ALDH2, ALDH4A1, ALDH5A1, ALDH6A1, ALDH7A1, ALDH8A1, ALDH9A1, ALDOA, ALDOC, ALS2, AMER2, AMOT, AMPH, AMT, ANK1, ANK3, ANKFY1, ANKMY2, ANKRD13D, ANKRD28, ANKRD29, ANKRD44, ANKS1B, ANLN, ANP32A, ANP32B, ANXA1, ANXA11, ANXA5, ANXA6, ANXA7
Column: 12311_2025_1880_MOESM1_ESM.pdf-207-Gene_name

Genes (44): AP1B1, AP1G1, AP1M1, AP1S2, AP2A1, AP2A2, AP2B1, AP2M1, AP3B1, AP3D1, AP3M1, AP3M2, AP3S1, AP4S1, AP5M1, AP5Z1, APBB1, APC, APEX1, API5, APMAP, APOA1, APOA2, APOB, APOL2, APPL2, AQP4, ARCN1, ARF4, ARF5, ARF6, ARFGAP1, ARFGEF2, ARFGEF3, ARHGAP1, ARHGAP12, ARHGAP21, ARHGAP26, ARHGAP35, ARHGAP39, ARHGAP44, ARHGAP5, ARHGEF10L, ARHGEF11
Column: 12311_2025_1880_MOESM1_ESM.pdf-208-Gene_name

Genes (44): ARHGEF12, ARHGEF2, ARHGEF3, ARHGEF33, ARHGEF37, ARHGEF7, ARID1A, ARID1B, ARID2, ARID3B, ARL1, ARL2, ARL3, ARL6IP5, ARL8B, ARMC10, ARMC6, ARMC8, ARNT, ARPC1A, ARPC1B, ARPC2, ARPC3, ARPC4, ARPC5, ARPC5L, ARRB1, ARVCF, ASAH1, ASAP2, ASNS, ASPH, ASPM, ASRGL1, ASS1, ATAD1, ATAD3A, ATAT1, ATG16L1, ATG2B, ATG3, ATG4C, ATIC, GET3
Column: 12311_2025_1880_MOESM1_ESM.pdf-209-Gene_name

Genes (44): ATP13A1, ATP1A1, ATP1A2, ATP1A3, ATP1B1, ATP2A2, ATP2B1, ATP2B2, ATP2B4, ATP5F1A, ATP5F1B, ATP5F1C, ATP5F1D, ATP5F1E, ATP5IF1, ATP5MC1, ATP5ME, ATP5MJ, ATP5PB, ATP5PD, ATP5PF, ATP5PO, ATP6AP1, ATP6AP2, ATP6V0A1, ATP6V0D1, ATP6V1A, ATP6V1B2, ATP6V1C1, ATP6V1D, ATP6V1E1, ATP6V1F, ATP6V1H, ATP8A1, ATP9A, ATXN10, ATXN2, ATXN2L, AUH, AZGP1, BABAM1, BAG3, BAG6, BAIAP2
Column: 12311_2025_1880_MOESM1_ESM.pdf-210-Gene_name

Genes (43): BACC1, BASP1, BAZ1B, BBOX1, BCAN, BCAP29, BCAP31, BCAS1, BCAS3, BCAT1, BCLAF1, BCR, BDH2, BIN1, BLMH, BLVRA, BOLA2, BORCS5, BPIFB1, BPNT1, BRAF, BRD3, BRK1, BROX, BRSK1, BRSK2, BSG, BSN, BSPRY, BTBD17, BUB3, BZW1, C17orf75, C1orf198, C2CD5, C2orf68, C3, C4A, CA1, CA10, CA2, FERRY3, QNG1
Column: 12311_2025_1880_MOESM1_ESM.pdf-211-Gene_name

Genes (44): CA4, CA8, CAB39, CAB39L, CACNA1A, CACNA2D1, CACNB2, CACNB3, CACNB4, CACNG2, CACYBP, CAD, CADPS, CADPS2, CALB1, CALB2, CALCOCO1, CALML5, CALR, CAMK1, CAMK2A, CAMK2B, CAMK2D, CAMK2G, CAMK4, CAMKK1, CAMKK2, CAMSAP2, CAND1, CANX, CAP1, CAP2, CAPN1, CAPN5, CAPRIN1, CAPZA1, CAPZA2, CAPZB, CARD16, CARMIL1, CARS1, CASK, CASKIN1, CASP14
Column: 12311_2025_1880_MOESM1_ESM.pdf-212-Gene_name

Genes (44): CASQ2, CAST, CAT, CAVIN1, CAVIN2, CBLN1, CBR1, CBX5, CBX6, CCAR1, CCAR2, CCDC124, CCDC127, CCDC136, CCDC183, CCDC51, CCDC6, CCDC88A, CCDC91, CCDC93, CCNB3, CCT2, CCT3, CCT4, CCT5, CCT6A, CCT7, CCT8, CD163L1, CD2AP, CD47, CD59, CDC42, CDC42BPB, CDC42EP1, CDC42EP4, CDC5L, CDH10, CDH15, CDH2, CDK11A, CDK16, CDK5, DRC2
Column: 12311_2025_1880_MOESM1_ESM.pdf-213-Gene_name

Genes (44): CDK5RAP3, CDKN2AIP, CDSN, CELF1, CELF2, CEMIP2, CEND1, CENPE, CENPP, CENPV, CEP170, CEP170B, CETN2, CFL1, CFL2, CGGBP1, CHCHD3, CHCHD6, CHDH, CHERP, CHID1, CHMP1A, CHMP1B, CHMP2A, CHMP2B, CHMP3, CHMP4B, CHMP5, CHP1, CIAPIN1, CIRBP, CISD2, CKAP4, CKAP5, CKB, CKMT1A, CLASP1, CLASP2, CLCN4, CLDN11, CLDND1, CLIC1, CLIP1, CLIP2
Column: 12311_2025_1880_MOESM1_ESM.pdf-214-Gene_name

Genes (44): CLSTN1, CLTA, CLTB, CLTC, CLU, CLUH, CLVS2, CLYBL, CMAS, CMC1, CMPK1, CNDP2, CNN1, CNN3, CNNM4, CNOT1, CNOT11, CNOT2, CNOT3, CNOT9, CNP, CNRIP1, CNTN1, CNTN2, CNTNAP1, CNTNAP2, COG3, COG5, COL1A1, COL1A2, COL23A1, COL4A2, COL6A1, COL6A2, COL6A3, COLGALT1, COMMD5, COMMD7, COMT, COPA, COPB1, COPB2, COPG1, COPG2
Column: 12311_2025_1880_MOESM1_ESM.pdf-215-Gene_name

Genes (44): COPS2, COPS3, COPS4, COPS5, COPS7A, COQ10B, COQ8A, CORO1A, CORO1B, CORO1C, CORO2A, CORO2B, CORO7, COTL1, COX4I1, COX5A, COX5B, COX6B1, COX6C, COX7A2, COX7A2L, COX7C, CPA4, CPE, CPLX2, CPNE6, CPSF1, CPSF6, CPSF7, CPT1A, CPT2, CRAT, CREB1, CRELD1, CRIP2, CRKL, CRMP1, CRYAB, CRYL1, CRYM, CRYZ, CS, CSDC2, CSDE1
Column: 12311_2025_1880_MOESM1_ESM.pdf-216-Gene_name

Genes (43): CSE1L, CSK, CSN2, CSNK1A1, CSNK2B, CSRP1, CST6, CSTB, CSTF2, CSTF3, CT45A2, CTBP1, CTNNA2, CTNNB1, CTPS1, CTTN, CUL1, CUL3, CUL4B, CUL5, CWF19L1, CXXC5, CYB5R1, CYCS, CYFIP1, CYFIP2, CYP51A1, CYTH2, CZIB, DAAM1, DAAM2, DAB2IP, DAGLA, DAO, DAP3, DARS1, DARS2, DAZAP1, DBNL, DBR1, DBT, DCAKD, DCD
Column: 12311_2025_1880_MOESM1_ESM.pdf-217-Gene_name

Genes (44): DCLK1, DCLK2, DCN, DCTN1, DCTN2, DCTN3, DCTN4, DCTN5, DCXR, DDAH1, DDB1, DDOST, DDX1, DDX17, DDX18, DDX19B, DDX23, DDX27, DDX39A, DDX39B, DDX3X, DDX3Y, DDX42, DDX46, DDX5, DDX6, DECR1, DECR2, DEK, DENR, DES, DESI1, DFFA, DGKH, DGKZ, DHRS11, DHRS13, DHRS4, DHRS7B, DHX15, DHX16, DHX29, DHX30, DHX8
Column: 12311_2025_1880_MOESM1_ESM.pdf-218-Gene_name

Genes (44): DHX9, DIDO1, DIP2B, DIP2C, DIRAS1, DIRAS2, DLAT, DLD, DLG2, DLG3, DLG4, DLGAP1, DLGAP3, DLST, DMD, DMTN, DMXL1, DMXL2, DNAJA1, DNAJA2, DNAJA4, DNAJB1, DNAJB2, DNAJB4, DNAJC11, DNAJC12, DNAJC13, DNAJC19, DNAJC3, DNAJC6, DNAJC8, DNM1L, DNM2, DNMT1, DNPEP, DOCK1, DOCK9, DOT1L, DPM1, DPP6, DPYSL2, DPYSL3, DPYSL4, DPYSL5
Column: 12311_2025_1880_MOESM1_ESM.pdf-219-Gene_name

Genes (43): DR1, DRG1, DRG2, DROSHA, DSC1, DSC2, DST, DSTN, DTD1, DTNA, DTX3, DTYMK, DUSP3, DVL3, DYNC1I1, DYNC1I2, DYNC1LI1, DYNC1LI2, DYNLL2, DYNLRB1, DYRK1A, EARS2, ECH1, ECHDC1, ECHDC2, ECHS1, ECI2, ECM1, ECPAS, EDC4, EDF1, EDIL3, EEA1, EEF1A1, EEF1B2, EEF1D, EEF1E1, EEF1G, EEF2, EEFSEC, EFHD2, EFR3B, EFTUD2
Column: 12311_2025_1880_MOESM1_ESM.pdf-220-Gene_name

Genes (44): EGFR, EHD1, EHD2, EHD4, EIF2A, EIF2AK2, EIF2S1, EIF2S2, EIF2S3, EIF3A, EIF3CL, EIF3D, EIF3E, EIF3F, EIF3H, EIF3I, EIF3J, EIF3K, EIF3L, EIF4A1, EIF4A2, EIF4A3, EIF4B, EIF4G1, EIF4G2, EIF5, EIF5A2, EIPR1, ELAVL1, ELAVL2, ELAVL3, ELMO1, ELMO2, ELOB, ELP1, EMC1, EMC7, ENO2, ENPP6, ENSA, EPB41, EPB41L1, EPB41L2, EPB41L3
Column: 12311_2025_1880_MOESM1_ESM.pdf-221-Gene_name

Genes (44): EPB42, EPDR1, EPHB2, EPHX2, EPN2, EPPK1, EPRS1, EPS15L1, EPS8, ERBIN, ERC1, ERGIC1, ERI2, ERI3, ERLIN1, ERLIN2, ERMN, ERP29, ESYT1, ESYT2, ETFA, ETFB, EXOC1, EXOC2, EXOC3, EXOC4, EXOC5, EXOC6, EXOC6B, EXOC7, EXOC8, EXOSC10, EXOSC5, EZR, FABP3, FABP5, FABP7, FAH, FAHD1, FAM107B, FAM131B, HYCC2, NIBAN2, TIMCC
Column: 12311_2025_1880_MOESM1_ESM.pdf-222-Gene_name

Genes (44): CYRIB, DENND10, FAM13C, FAM169A, FAM171A1, FAM171B, FAM177A1, FARP1, FARSA, FASN, FAU, FBXO41, FCGBP, FCHO2, FECH, FEN1, FER, FERMT2, FGA, FGF12, FH, FHIP2A, FHL1, FIBP, FKBP15, FKBP2, FKBP3, FKBP4, FKBP8, FLG2, FLNA, FLNB, FLOT1, FLOT2, FLYWCH2, FMN2, FMNL1, FMNL2, FN3K, FNBP1, FNTB, FOXO1, PSME3IP1, TSLIG3B
Column: 12311_2025_1880_MOESM1_ESM.pdf-223-Gene_name

Genes (42): FRY, FSCN1, FSD1, FSD1L, FTH1, FTL, FTO, FUBP1, FUBP3, FUNDC2, FUS, FXR1, FYN, FYTTD1, G3BP2, GAA, GABARAPL2, GABBR1, GABBR2, GABRA1, GABRA6, GABRB2, GABRG2, GAD1, GAD2, GAK, GALK1, GANAB, GAP43, GAPDH, GAPVD1, GART, GATAD2B, GATD1, GBA1, GBE1, GBF1, GCKR, GCLC, GCN1, GDI1, GDI2
Column: 12311_2025_1880_MOESM1_ESM.pdf-224-Gene_name

Genes (44): GET4, GFAP, GFM1, GGA3, GGH, GIPC1, GIPC3, GIT1, GIT2, GK, GKAP1, GLCE, GLIPR2, GLO1, GLOD4, GLRX, GLRX3, GLS, GLUD1, GLUL, GM2A, GMEB1, GMFB, GMPS, GNA11, GNA12, GNA13, GNAI2, GNAO1, GNAQ, GNAS, GNAZ, GNB1, GNB4, GNB5, GNE, GNG13, GNL1, GNPDA1, GOLGA3, GOLGB1, GOT1, GOT2, GPD1
Column: 12311_2025_1880_MOESM1_ESM.pdf-225-Gene_name

Genes (44): GPHN, GPI, GPM6A, GPNMB, GPR158, GPRC5B, GPRIN1, GPRIN3, GPS1, GPSM2, GPX4, GRAMD2B, GRB2, GRHPR, GRIA1, GRIA2, GRIA3, GRIA4, GRID2IP, GRIN1, GRIPAP1, GRK2, GRK5, GRM1, GRM4, GRM5, GRPEL1, GRWD1, GSDMA, GSK3B, GSN, GSPT1, GSPT2, GSR, GSS, GSTM2, GSTP1, GTF2F2, GTF2I, GTPBP1, GTPBP10, GTPBP4, GUCY1A1, GUCY1A2
Column: 12311_2025_1880_MOESM1_ESM.pdf-226-Gene_name

Genes (42): GUCY1B1, GYG1, GYS1, H1-0, H1-10, H1-3, H1-4, H1-5, H2AX, H2BC18, H3-3A, H4C1, HACD3, HADH, HADHA, HADHB, HAGH, HAPLN1, HAPLN2, HARS1, HBA1, HBB, HBD, HBS1L, HCFC1, HCN2, HDAC11, HDAC5, HDGF, HDGFL2, HDGFL3, HDLBP, HEBP1, HECTD4, HECW2, HEPACAM, HEXB, HIBCH, HIP1, HIP1R, MACROH2A1, MACROH2A2
Column: 12311_2025_1880_MOESM1_ESM.pdf-227-Gene_name

Genes (44): H2AC25, H2BC26, HLCS, HMGA1, HMGCS1, HMGN2, HMGN4, HMOX2, HNMT, HNRNPA0, HNRNPA1, HNRNPA2B1, HNRNPA3, HNRNPAB, HNRNPC, HNRNPCL4, HNRNPD, HNRNPDL, HNRNPF, HNRNPH1, HNRNPH3, HNRNPK, HNRNPL, HNRNPM, HNRNPR, HNRNPU, HNRNPUL1, HNRNPUL2, HOMER1, HOMER2, HOMER3, HOOK3, HP, HP1BP3, HPCA, HPCAL4, HPRT1, HSD17B10, HSD17B11, HSD17B12, HSD17B4, HSD17B8, HSDL2, HSP90AB1
Column: 12311_2025_1880_MOESM1_ESM.pdf-228-Gene_name

Genes (34): HSP90B1, HSPA12A, HSPA1B, HSPA2, HSPA4, HSPA4L, HSPA5, HSPA6, HSPA8, HSPA9, HSPB1, HSPD1, HSPE1, HSPH1, HTATSF1, HTT, HUWE1, HYOU1, IARS1, IARS2, ICMT, IDE, IDH1, IDH2, IDH3A, IDH3B, IDH3G, IGBP1, IGLL5, IGLON5, IGSF21, IGSF8, IGSF9B, IK
Column: 12311_2025_1880_MOESM1_ESM.pdf-229-Gene_name

Genes (43): HACL2, IKBKB, IL16, IL1RAP, IL36G, IL37, ILF2, ILF3, ILK, ILKAP, IMMT, IMPDH2, INA, INPP4A, INPP5A, INPP5F, INPPL1, IPO5, IPO7, IPO9, IQGAP1, IQSEC1, IQSEC3, IRF2BP1, IRGQ, ISCA1, ISCU, IST1, ITGB1, ITIH2, ITM2B, ITPA, ITPKB, ITPR1, ITPR2, IVD, JAK2, JCHAIN, JPH3, KARS1, KATNB1, KAZN, KBTBD11
Column: 12311_2025_1880_MOESM1_ESM.pdf-230-Gene_name

Genes (44): BLTP1, BTBD8, KCNA1, KCNAB2, KCNK9, KCTD12, KCTD8, KHDRBS1, KHSRP, KIAA0513, KIAA1191, KIAA1217, KIF1A, KIF21A, KIF2A, KIF3A, KIF3B, KIF5B, KIF5C, KIFBP, KIT, KLC1, KLC2, KPNA3, KPNA5, KPNB1, KRT13, KRT19, KRT23, KRT4, KRT73, KRT8, KTN1, KYAT1, L1CAM, LACRT, LACTB, LAMA2, LAMB2, LAMP1, LAMTOR1, LAMTOR2, LAP3, LARP1
Column: 12311_2025_1880_MOESM1_ESM.pdf-231-Gene_name

Genes (44): LARS1, LARS2, LASP1, LCN1, LDHA, LDHB, LEMD3, LETM1, LGALS1, LGALS3BP, LGALS7, LGALSL, LGI1, LIG3, LIMA1, LIMK1, LIMS1, LIN7A, LITAF, LLGL1, LMAN1, LMAN2, LMCD1, LMNA, LMNB1, LMNB2, LMO7, LMTK3, LONP1, LPP, LRCH3, LRP1, LRPAP1, LRPPRC, LRRC34, LRRC47, LRRC59, LSAMP, LSM14B, LSM6, LSM7, LSM8, LTA4H, LTF
Column: 12311_2025_1880_MOESM1_ESM.pdf-232-Gene_name

Genes (43): LUC7L2, LYN, LYPLA1, LYPLA2, LYPLAL1, LYSMD2, LYZ, LZTFL1, MAB21L2, MADD, MAFG, MAG, MAGED2, MAIP1, MAOA, MAP1A, MAP1LC3A, MAP1S, MAP2, MAP2K1, MAP2K2, MAP2K4, MAP2K6, MAP2K7, MAP3K15, MAP3K5, MAP4, MAP4K3, MAP4K4, MAP6, MAP6D1, MAP7D1, MAPK1, MAPK11, MAPK3, MAPK8IP3, MAPRE2, MAPRE3, MAPT, MARCKS, MARCKSL1, MTARC2, TRAPPC14
Column: 12311_2025_1880_MOESM1_ESM.pdf-233-Gene_name

Genes (43): MARK3, MATN2, MATR3, MCAT, MCCC1, MCCC2, MCEE, MCF2L, MCTS1, MDH1, ME1, ME2, ME3, MECP2, MEF2D, METAP1, METTL3, MFN1, MFN2, MGST3, MICAL3, MICOS13, MICU3, MLYCD, MMAA, MMS19, MMUT, MOBP, MOCS1, MOG, MORC2, MORC3, MPI, MPP2, MPP3, MPRIP, MRAS, MROH1, MRPL1, MRPL12, MRPL14, MRPL19, MRPL20
Column: 12311_2025_1880_MOESM1_ESM.pdf-234-Gene_name

Genes (44): MCAT, MRPL55, MRPS15, MRPS16, MRPS17, MRPS23, MRPS31, MRRF, MSN, MTA1, MTA2, MTCH1, MTCH2, MTDH, MTHFD1, MTHFD1L, MTMR1, MTMR10, MTOR, MTREX, MTSS1, MTSS2, MTX2, MTX3, MVD, MVK, MVP, MYBBP1A, MYCBP, MYEF2, MYH10, MYH11, MYH14, MYH7, MYH9, MYL12B, MYL6, MYLK2, MYO18A, MYO1C, MYO1D, MYO5A, MYO6, NAA35
Column: 12311_2025_1880_MOESM1_ESM.pdf-235-Gene_name

Genes (44): COXFA4, NAB2, NACA, NAMPT, NANS, NAP1L4, NAPA, NAPB, NAPG, NARS1, NASP, NAV3, NAXD, NAXE, NBAS, NBEA, NCAM1, NCAM2, NCAN, NCBP1, NCDN, NCEH1, NCK2, NCKAP1, NCKAP1L, NCOA5, NCOA7, NDRG2, NDRG3, NDRG4, NDUFA10, NDUFA12, NDUFA2, NDUFA3, NDUFA5, NDUFA6, NDUFA7, NDUFA8, NDUFB10, NDUFB11, NDUFB3, NDUFB4, NDUFB5, NUCLEOLIN
Column: 12311_2025_1880_MOESM1_ESM.pdf-236-Gene_name

Genes (44): NDUFB6, NDUFC2, NDUFS1, NDUFS2, NDUFS3, NDUFS4, NDUFS6, NDUFS7, NDUFS8, NDUFV1, NDUFV2, NEBL, NECAP1, NEDD4L, NEFH, NEFL, NEFM, NEGR1, NEK8, NEMF, NEO1, NES, NF1, NFASC, NHP2, NIPSNAP2, NKIRAS1, NLGN3, NME1, NME3, NME7, NMT1, NNT, NOA1, NOLC1, NOMO2, NONO, NOP9, NOS1, NOVA1, NOVA2, NPEPPS, NPM1, NPTN
Column: 12311_2025_1880_MOESM1_ESM.pdf-237-Gene_name

Genes (44): NRBP1, NRCAM, NRXN1, NRXN2, NRXN3, NSFL1C, NSUN2, NT5E, NTM, NUBP1, NUBPL, NUCB2, NUCKS1, NUDC, NUDCD3, NUDT16L1, NUDT21, NUDT5, NUFIP2, NUMA1, NUMB, NUP133, NUP210, NUP214, NUP43, NUP54, NUP88, NUP93, NUP98, NXF1, OCIAD1, OGA, OGDH, OGT, OLA1, OLFM1, OLFM3, OMG, OPA1, OPCML, OPLAH, OPTN, OSBP2, OSBPL11
Column: 12311_2025_1880_MOESM1_ESM.pdf-238-Gene_name

Genes (43): OSBPL8, OTUB1, OXCT1, OXR1, OXSR1, P4HB, PA2G4, PABPC1, PABPC4, PABPN1, PACS1, PACS2, PACSIN1, PACSIN2, PADI2, PAFAH1B1, PAFAH1B3, PAICS, PAK1, PAK2, PALM, PANK4, PARK7, PARP1, PARVA, PATJ, PAXX, PBDC1, PBXIP1, PC, PCBP1, PCBP2, PCBP3, PCCA, PCCB, PCDH1, PCDH9, PCK2, PCLO, PCMT1, PCNA, PCNP, PCP2
Column: 12311_2025_1880_MOESM1_ESM.pdf-239-Gene_name

Genes (44): PCP4L1, PCYOX1, PDAP1, PDCD10, PDCD4, PDCD6IP, PDE12, PDE1A, PDHA1, PDHB, PDHX, PDIA3, PDIA4, PDIA6, PDK3, PDLIM1, PDLIM5, PDPK1, PDS5A, PDS5B, PDXP, PEA15, PEBP1, PEPD, PEX11B, PEX19, PEX5L, PFDN1, PFDN2, PFDN5, PFDN6, PFKL, PFKM, PFKP, PFN1, PFN2, PGAM1, PGAM5, PGD, PGK1, PGLS, PGM1, PGM2, PGM2L1
Column: 12311_2025_1880_MOESM1_ESM.pdf-240-Gene_name

Genes (44): PGP, PGRMC1, PHB1, PHB2, PHC2, PHF2, PHF20L1, PHF24, PHF5A, PHGDH, PHKB, PHLDB1, PHOX2B, PHPT1, PHYHIP, PHYHIPL, PI4KA, PI4KB, PICALM, PIGR, PIK3C3, PIK3CA, PIK3R1, PIK3R4, PIKFYVE, PIN1, PIP, PIP4K2A, PIP4K2C, PIPOX, PITHD1, PITPNC1, PITPNM1, PITPNM2, PITPNM3, PKP1, PKP4, PLCB1, PLCB3, PLCB4, PLCD1, PLCD3, PLCL1, PLCL2
Column: 12311_2025_1880_MOESM1_ESM.pdf-241-Gene_name

Genes (44): PLD3, PLEC, PLEKHA5, PLEKHD1, PLEKHH3, PLEKHM2, PLP1, PLPP3, PLXNA1, PLXNB1, PLXNB2, PLXNC1, PMP2, PMPCB, PMVK, PNN, PNP, PNPT1, POGZ, POLB, POLDIP2, POLDIP3, POLR2A, POLR2B, POLR2L, POMGNT2, POR, PPA1, PPA2, PPCS, PPFIA1, PPFIA3, PPIA, PPIB, PPID, PPIF, PPIL1, PPM1A, PPM1B, PPM1G, PPME1, PPP1CB, PPP1R12A, PPP1R12C
Column: 12311_2025_1880_MOESM1_ESM.pdf-242-Gene_name

Genes (44): PPP1R21, PPP1R7, PPP1R9B, PPP2CA, PPP2R1A, PPP2R2A, PPP2R5B, PPP2R5D, PPP3CA, PPP3CB, PPP3R1, PPP5C, PPT1, PRAF2, PRDX1, PRDX2, PRDX5, PRDX6, PRELP, PREPL, PREX1, PRKAA1, PRKACA, PRKACB, PRKAG1, PRKAR1A, PRKAR2A, PRKAR2B, PRKCA, PRKCE, PRKCG, PRKCSH, PRKDC, PRKG1, PRKRA, PRMT1, PRMT5, PRNP, PRP4K, PRPF19, PRPF31, PRPF40A, PRPF6, PRPF8
Column: 12311_2025_1880_MOESM1_ESM.pdf-243-Gene_name

Genes (44): PRPS1, PRPSAP1, PRPSAP2, PRRC2A, PRTFDC1, PRXL2A, PSAT1, PSD3, PSIP1, PSMA1, PSMA2, PSMA3, PSMA4, PSMA5, PSMA6, PSMA7, PSMB1, PSMB2, PSMB4, PSMB5, PSMB6, PSMB7, PSMB8, PSMB9, PSMC1, PSMC2, PSMC3, PSMC4, PSMC5, PSMC6, PSMD1, PSMD10, PSMD11, PSMD12, PSMD13, PSMD14, PSMD2, PSMD3, PSMD4, PSMD7, PSMD8, PSMD9, PSME2, PTBP1
Column: 12311_2025_1880_MOESM1_ESM.pdf-244-Gene_name

Genes (43): PTBP2, PTGES3, PTK2B, PTMS, PTPA, PTPN1, PTPN11, PTPN23, PTPRE, PTPRG, PTPRZ1, PTRHD1, PUF60, PURA, PURB, PXN, PYCR3, PYGB, PYGL, PYGM, QDPR, RAB10, RAB11A, RAB11FIP5, RAB12, RAB14, RAB1A, RAB24, RAB28, RAB2A, RAB30, RAB33A, RAB33B, RAB35, RAB37, RAB39B, RAB3C, RAB3GAP1, RAB3GAP2, RAB3IP, RAB4A, RAB4B, RAB5A
Column: 12311_2025_1880_MOESM1_ESM.pdf-245-Gene_name

Genes (44): RAB5B, RAB5C, RAB6B, RAB7A, RABGAP1L, RABL3, RAC1, RAC3, RAD1, RAD23A, RALA, RALGAPA1, RALY, RALYL, RAN, RANBP1, RANBP2, RANBP3, RANBP6, RANGAP1, RAP1B, RAP1GAP, RAP1GAP2, RAP1GDS1, RAP2A, RAPGEF4, RARS1, RASA3, RASGRF1, RBBP5, RBFOX3, RBM12, RBM14, RBM17, RBM22, RBM25, RBM26, RBM39, RBMX, RBMXL1, RCN1, RDH11, RDH13, RDH14
Column: 12311_2025_1880_MOESM1_ESM.pdf-246-Gene_name

Genes (44): RDX, RECQL, REEP2, REEP5, REL, RELA, RELCH, RELN, REPS1, REPS2, RFTN1, RFTN2, RGS17, RGS6, RGS7, RHEB, RHOT1, RHOT2, RIC8A, RIDA, RIMS1, RIMS4, RMC1, RMDN3, RND1, RNF20, RNF213, RNF214, RNF40, RNH1, RNMT, RNPS1, RO60, ROCK2, ROGDI, RPA1, RPA2, RPAP3, RPL10A, RPL11, RPL12, RPL13, RPL13A, RPL14
Column: 12311_2025_1880_MOESM1_ESM.pdf-247-Gene_name

Genes (44): RPL15, RPL17, RPL18, RPL18A, RPL19, RPL22, RPL23, RPL23A, RPL24, RPL27, RPL27A, RPL28, RPL29, RPL3, RPL30, RPL31, RPL34, RPL35, RPL35A, RPL38, RPL4, RPL5, RPL6, RPL7, RPL7A, RPL8, RPL9, RPLP0, RPLP2, RPN1, RPN2, RPS11, RPS14, RPS16, RPS18, RPS19, RPS2, RPS20, RPS21, RPS23, RPS25, RPS26, RPS28, RPS3
Column: 12311_2025_1880_MOESM1_ESM.pdf-248-Gene_name

Genes (44): RPS3A, RPS4X, RPS5, RPS6, RPS6KA3, RPS6KA4, RPS6KA5, RPS7, RPS8, RPS9, RPSA, RPTOR, RRAGC, RRAS2, RRBP1, RSF1, RSL1D1, RSU1, RTCA, RTCB, RTF1, RTN1, RTN4, RTN4R, RTRAF, RUFY1, RUFY2, RUFY3, RUVBL1, RUVBL2, RWDD1, RXRG, RYR2, S100A13, S100A14, S100A6, S100A7, S100A8, S100A9, SACM1L, SAE1, SAFB, SAMD8, SAMM50
Column: 12311_2025_1880_MOESM1_ESM.pdf-249-Gene_name

Genes (43): SAP130, SAP18, SAR1A, SARDH, SARNP, SART1, SART3, SBDS, SBF1, SBF2, SBNO1, SC5D, SCAF4, SCAF8, SCAMP1, SCAMP5, SCCPDH, SCFD1, SCGN, SCIN, SCN2A, SCNM1, SCO1, SCO2, SCRIB, SCRN1, SCYL1, SDHB, SDR39U1, SDSL, SEC11C, SEC14L2, SEC16A, SEC22B, SEC23A, SEC24C, SEC24D, SEC31A, SEC61A1, SEC62, SELENOH, SEMG1, SEMG2
Column: 12311_2025_1880_MOESM1_ESM.pdf-250-Gene_name

Genes (44): SEPHS1, SEPTIN10, SEPTIN2, SEPTIN7, SEPTIN8, SERBP1, SERPINA1, SERPINA12, SERPINA3, SERPINB1, SERPINB12, SERPINB5, SERPINB7, SERPINE2, SERPINH1, SESTD1, SETD3, SF3A1, SF3A3, SF3B2, SF3B3, SFPQ, SFXN3, SGCD, SGPL1, SGSM1, SGTA, SH3BGRL, SH3BGRL2, SH3GL1, SH3GL2, SH3GL3, SH3GLB2, SHANK1, SHANK2, SHF, SHMT2, SHTN1, SIN3A, SIPA1L1, SIRPA, SIRT2, SKIC2, SKP1
Column: 12311_2025_1880_MOESM1_ESM.pdf-251-Gene_name

Genes (44): NHERF1, SLC12A2, SLC12A5, SLC12A6, SLC17A7, SLC1A3, SLC25A1, SLC25A11, SLC25A12, SLC25A22, SLC25A3, SLC25A4, SLC25A5, SLC25A6, SLC27A1, SLC39A10, SLC39A6, SLC3A2, SLC4A1, SLC4A10, SLC6A11, SLC8A1, SLC8A2, SLIRP, SLITRK2, SLITRK4, SLK, SLMAP, SLTM, SLURP2, SMAD4, SMAD5, SMARCA1, SMARCA2, SMARCA5, SMARCC2, SMARCD1, SMC1A, SMC3, SMNDC1, SMPD4, SMS, SMU1, SNAP25
Column: 12311_2025_1880_MOESM1_ESM.pdf-252-Gene_name

Genes (44): MTCL2, MTCL3, SNAP91, SNCA, SNCB, SNCG, SND1, SNRNP200, SNRPA, SNRPA1, SNRPB, SNRPB2, SNRPC, SNRPD2, SNRPD3, SNRPE, SNTA1, SNTB1, SNX1, SNX12, SNX15, SNX2, SNX27, SNX3, SNX30, SNX5, SNX6, SOD1, SOD2, SON, SORBS1, SORBS2, SORCS2, SORD, SOX11, SPAG1, SPAG9, SPART, SPATA20, SPECC1L, SPOCK2, SPTA1, SPTAN1, SPTB
Column: 12311_2025_1880_MOESM1_ESM.pdf-253-Gene_name

Genes (44): SPTBN2, SPTBN4, SRC, SRCIN1, SRGAP2, SRGAP3, SRI, SRP14, SRP54, SRP68, SRP72, SRP9, SRPK2, SRPRB, SRRT, SRSF1, SRSF11, SRSF5, SRSF7, SSB, SSBP1, SSR1, SSRP1, ST13, STAG1, STAG2, STAM, STAT3, STAT6, STAU2, STIP1, STK33, STK39, STMN1, STMN2, STOM, STRAP, STRBP, STRN3, STUB1, STX12, STX17, STX1A, STX1B
Column: 12311_2025_1880_MOESM1_ESM.pdf-254-Gene_name

Genes (44): FASTKD4, STX5, STX6, STXBP3, STXBP5, STXBP5L, SUB1, SUCLA2, SUCLG1, SUGP2, SUMO3, SUN1, SUPT16H, SV2B, SVIP, SYN3, SYNCRIP, SYNGR1, SYNGR3, SYNJ1, SYP, SYT1, SYT12, SYT2, SYT3, SYT7, TAB3, TACO1, TAGLN, TALDO1, TAOK1, TARDBP, TARS1, TBC1D10B, TBC1D15, TBC1D17, TBC1D9B, TBCA, TBCB, TBCD, TBP, TCAF1, TCEA1, TCEAL2
Column: 12311_2025_1880_MOESM1_ESM.pdf-255-Gene_name

Genes (44): TCERG1, TCOF1, TCP1, TDP2, TDRKH, TERF2, TFAM, TFCP2, TFG, TGFBRAP1, TGM1, TGM3, TGM6, THNSL1, THOC3, THRAP3, THUMPD1, THUMPD3, THY1, THYN1, TIAL1, TIAM1, TIMM13, TIMM44, TIPRL, TJP1, TJP2, TKFC, TKT, TLN1, TLN2, TMA16, TMA7, TMED8, TMEM109, TMEM230, TMEM263, TMEM65, TMEM94, TMOD1, TMOD2, TMPO, TMSB4X, TMX2
Column: 12311_2025_1880_MOESM1_ESM.pdf-256-Gene_name

Genes (44): CNOT12, TNC, TNPO1, TNR, TNS3, TOLLIP, TOM1L2, TOMM40, TOMM5, TOMM70, TOP1, TOP2B, TOR1AIP1, TOX4, TP53BP1, TP53I11, TP53RK, TPD52, TPD52L1, TPD52L2, TPI1, TPM1, TPM2, TPM3, TPM4, TPP2, TPPP, TPPP3, TPR, TPRG1L, TRA2B, TRAF3, TRAP1, TRAPPC11, TRAPPC3, TRAPPC4, TRAPPC6B, TRAPPC9, TRIM2, TRIM25, TRIM26, TRIM28, TRIM3, TRIM32
Column: 12311_2025_1880_MOESM1_ESM.pdf-257-Gene_name

Genes (44): GFUS, SKIC3, TRIM67, TRIM72, TRIM9, TRIO, TRIP11, TRMT10C, TRNT1, TSC1, TSC2, TSC22D4, TSPAN14, TTC1, TTC39A, TTC7B, TTC9, TTC9B, TTN, TUBA1C, TUBA3D, TUBA4A, TUBA8, TUBAL3, TUBB, TUBB2B, TUBB4A, TUBB4B, TUBB6, TUBB8, TUBG1, TUBGCP2, TUFM, TWF1, TXN, TXNDC17, TXNDC9, TXNL1, TXNL4A, TXNRD1, U2AF2, U2SURP, UBA1, UBA2
Column: 12311_2025_1880_MOESM1_ESM.pdf-258-Gene_name

Genes (43): BLTP3B, UBA3, UBA52, UBA6, UBAP2L, UBASH3B, UBE2F, UBE2H, UBE2K, UBE2M, UBE2NL, UBE2O, UBE2V1, UBE4A, UBL5, UBR4, UBTF, UCHL1, UEVLD, UFC1, UFD1, UFL1, UGGT1, UGP2, ULK3, UMPS, UNC13A, UNC13C, UNC45A, UPF1, UPF2, UQCC1, UQCRB, UQCRC1, UQCRC2, USO1, USP10, USP15, USP24, USP46, USP47, USP5, USP7
Column: 12311_2025_1880_MOESM1_ESM.pdf-259-Gene_name

Genes (43): USP8, USP9X, UXT, VAC14, VAMP2, VAPA, VAPB, VARS1, VASP, VAT1, VAT1L, VBP1, VCP, VCPIP1, VDAC1, VDAC2, VDAC3, VIM, VPS13A, VPS16, VPS25, VPS26A, VPS29, VPS33A, VPS35, VPS35L, VPS39, VPS41, VPS45, VPS50, VPS51, VPS53, VPS8, VSNL1, VTI1B, VWA8, WASF3, WASHC5, WASL, WDR11, WDR13, WDR17, WDR33
Column: 12311_2025_1880_MOESM1_ESM.pdf-260-Gene_name

Genes (43): SKIC8, WDR37, WDR45, WDR45B, WDR47, WDR7, WDR87, WDR91, WDTC1, WIPF2, WIPI2, WNK2, WRNIP1, WTAP, XPNPEP1, XPO1, YARS1, YES1, YKT6, YWHAB, YWHAE, YWHAG, YWHAH, YWHAQ, YWHAZ, YY1, ZC2HC1A, ZC3H15, ZCWPW1, ZFR, ZFYVE1, ZFYVE21, ZG16B, ZMIZ2, ZNF326, ZNF512, ZNF516, ZNF532, ZNF638, ZRANB2, ZW10, ZYX, ZZEF1
Column: 12311_2025_1880_MOESM1_ESM.pdf-261-Gene_name

Paper: PMC12334520 (part 2 of 2)
